Paper: PMC12008662
Source: Rummagene, which extracts columns of genes from supplementary tables. Genes are given as human symbols even where the study used another organism, and not in the table's order.

Column: CNR2-8-e70198.nxml-TABLE_2-Marker
Genes (7): ANPEP, CD33, CD34, FCGR1A, KIT, MPO, NCAM1
